Gene lists read by software from the paper's tables and supplementary files (Rummagene). Names were converted to human gene symbols, whatever the organism studied; row order is not kept.

Genes (23): FOXP3 KITLG F3 BDKRB2 ISL1 CXCL2 PRG3 PGLYRP1 VCAM1 EDNRB BIRC3 NFKBID TGFBR1 CXCL1 CHI3L1 TLR2 FGF12 HSPB2 IL17RB CCR3 IL11 C5AR2 CXCL3
Column: 41598_2017_Article_9058.nxml--Functional_classification
Caption: Primer3 (v. 0.4.0) based on NCBI database and purchased from IDT (Coralville, IA) (Table **5**)  Primers for the analysis of mRNAs for the validation of microarray dataF3BMP2TGFBR1EDNRBALOX12NOX4SELEVCAM1ICAM1ICAM2IL6CXCL8IL1AIL1RNCCL2EDN1SERPINE1PLATACTB

Genes (12): FOXP3 FOXL1 JUN GATA2 HIF1A TP53 ETS1 AR FOXC1 GATA1 RELA NFKB1
Column: 41598_2017_Article_9058.nxml--Gene_symbol

Genes (7): KDM6B GHSR LBP CXCL8 SELE CREB3L3 IL2
Column: 41598_2017_Article_9058.nxml--rMASP-1

Genes (19): BMP2 CXCL8 SERPINE1 VCAM1 PLAT F3 TGFBR1 SELE NOX4 ALOX12 IL6 ACTB IL1A IL1RN ICAM2 CCL2 EDN1 EDNRB ICAM1
Column: 41598_2017_Article_9058.nxml--Gene

Paper: PMC5585174
